Paper: PMC2749493
Gene lists read by software from the paper's tables and supplementary files (Rummagene). Names were converted to human gene symbols, whatever the organism studied; row order is not kept.

Column: v1.xml-Table_1-CONTROLS
Genes (13): BBS9, C12orf57, C2, C3, C4A, C5, C6, C7, C9, NUCLEOLIN, PLAC8, SUPT20H, TBL1XR1
